Paper: PMC4536593 (part 2 of 2)
Source: Rummagene, which extracts columns of genes from supplementary tables. Genes are given as human symbols even where the study used another organism, and not in the table's order.

Column: 12864_2015_1709_MOESM10_ESM.xlsx-Structural-Structural_genes_various
Genes (555): ACAN AGRN AQP1 AQP10 AQP11 AQP12A AQP12B AQP2 AQP3 AQP4 AQP5 AQP6 AQP7 AQP8 AQP9 ASGR1 ASGR2 ASPN BCAN BGN CD207 CD209 CD22 CD302 CD33 CD44 CD69 CDH1 CDH10 CDH11 CDH12 CDH13 CDH15 CDH16 CDH17 CDH18 CDH19 CDH2 CDH20 CDH22 CDH23 CDH24 CDH26 CDH3 CDH4 CDH5 CDH6 CDH7 CDH8 CDH9 CDHR1 CDHR2 CDHR3 CDHR4 CDHR5 CELSR1 CELSR2 CELSR3 CENPE CHAD CHMP1A CHMP1B CHMP2A CHMP2B CHMP3 CHMP4A CHMP4B CHMP4C CHMP5 CHMP6 CHMP7 CLC CLDN1 CLDN10 CLDN11 CLDN12 CLDN14 CLDN15 CLDN16 CLDN17 CLDN18 CLDN19 CLDN2 CLDN20 CLDN22 CLDN23 CLDN3 CLDN4 CLDN5 CLDN6 CLDN7 CLDN8 CLDN9 CLEC10A CLEC11A CLEC12A CLEC12B CLEC14A CLEC16A CLEC17A CLEC18A CLEC18B CLEC18C CLEC19A CLEC1A CLEC1B CLEC2A CLEC2B CLEC2D CLEC2L CLEC3A CLEC3B CLEC4A CLEC4C CLEC4D CLEC4E CLEC4F CLEC4G CLEC4M CLEC5A CLEC6A CLEC7A CLEC9A CLSTN1 CLSTN2 CLSTN3 COL10A1 COL11A1 COL11A2 COL12A1 COL13A1 COL14A1 COL15A1 COL16A1 COL17A1 COL18A1 COL19A1 COL1A1 COL1A2 COL20A1 COL21A1 COL22A1 COL23A1 COL24A1 COL25A1 COL26A1 COL27A1 COL28A1 COL2A1 COL3A1 COL4A1 COL4A2 COL4A3 COL4A4 COL4A5 COL4A6 COL5A1 COL5A2 COL5A3 COL6A1 COL6A2 COL6A3 COL6A5 COL6A6 COL7A1 COL8A1 COL8A2 COL9A1 COL9A2 COL9A3 CSPG4 DCHS1 DCHS2 DCN DNAH1 DNAH10 DNAH11 DNAH12 DNAH14 DNAH17 DNAH2 DNAH3 DNAH5 DNAH6 DNAH7 DNAH8 DNAH9 DNAI1 DNAI2 DNAL4 DNALI1 DOC2A DOC2B DSC1 DSC2 DSC3 DSG1 DSG2 DSG3 DSG4 DYNC1H1 DYNC1I1 DYNC1I2 DYNC1LI1 DYNC1LI2 DYNC2H1 DYNC2LI1 DYNLL1 DYNLL2 DYNLRB1 DYNLRB2 DYNLT1 DYNLT3 EPYC ESYT1 ESYT2 ESYT3 FAT1 FAT2 FAT3 FAT4 FCER2 FMOD GFAP GPC1 GPC2 GPC3 GPC4 GPC5 GPC6 HSPG2 IFFO1 IFFO2 INA KERA KIF11 KIF12 KIF13A KIF13B KIF14 KIF15 KIF16B KIF17 KIF18A KIF18B KIF19 KIF1A KIF1B KIF1C KIF20A KIF21A KIF21B KIF22 KIF23 KIF24 KIF25 KIF26A KIF26B KIF27 KIF2A KIF2B KIF2C KIF3A KIF3B KIF3C KIF4A KIF4B KIF5A KIF5B KIF5C KIF6 KIF7 KIF9 KIFC1 KIFC2 KIFC3 KLRB1 KLRF1 KLRF2 KLRG1 KLRG2 LAMA1 LAMA2 LAMA3 LAMA4 LAMA5 LAMB1 LAMB2 LAMB3 LAMB4 LAMC1 LAMC2 LAMC3 LGALS1 LGALS12 LGALS13 LGALS14 LGALS16 LGALS2 LGALS3 LGALS4 LGALS7 LGALS7B LGALS8 LGALS9 LGALS9B LGALS9C LMNA LMNB1 LMNB2 LUM LY75 MAG MIP MRC1 MRC2 MYH1 MYH10 MYH11 MYH13 MYH14 MYH15 MYH2 MYH3 MYH4 MYH6 MYH7 MYH7B MYH8 MYH9 MYL1 MYL10 MYL11 MYL12A MYL12B MYL2 MYL3 MYL4 MYL5 MYL6 MYL6B MYL7 MYL9 MYO10 MYO15A MYO15B MYO16 MYO18A MYO18B MYO19 MYO1A MYO1B MYO1C MYO1D MYO1E MYO1F MYO1G MYO1H MYO3A MYO3B MYO5A MYO5B MYO5C MYO6 MYO7A MYO7B MYO9A MYO9B NCAN NEFH NEFL NEFM NES OGN OLR1 OMD PCDH1 PCDH10 PCDH11X PCDH11Y PCDH12 PCDH15 PCDH17 PCDH18 PCDH19 PCDH20 PCDH7 PCDH8 PCDH9 PCDHA1 PCDHA10 PCDHA11 PCDHA12 PCDHA13 PCDHA2 PCDHA3 PCDHA4 PCDHA5 PCDHA6 PCDHA7 PCDHA8 PCDHA9 PCDHAC1 PCDHAC2 PCDHB1 PCDHB10 PCDHB11 PCDHB12 PCDHB13 PCDHB14 PCDHB15 PCDHB16 PCDHB2 PCDHB3 PCDHB4 PCDHB5 PCDHB6 PCDHB7 PCDHB8 PCDHB9 PCDHGA1 PCDHGA10 PCDHGA11 PCDHGA12 PCDHGA2 PCDHGA3 PCDHGA4 PCDHGA5 PCDHGA6 PCDHGA7 PCDHGA8 PCDHGA9 PCDHGB1 PCDHGB2 PCDHGB3 PCDHGB4 PCDHGB5 PCDHGB6 PCDHGB7 PCDHGC3 PCDHGC4 PCDHGC5 PLA2R1 PODN PRELP REEP1 REEP2 REEP3 REEP4 REEP5 REEP6 RELN RET RPH3A RPH3AL SCAMP1 SCAMP2 SCAMP3 SCAMP4 SCAMP5 SDC1 SDC2 SDC3 SDC4 SEPTIN1 SEPTIN10 SEPTIN11 SEPTIN12 SEPTIN14 SEPTIN3 SEPTIN4 SEPTIN5 SEPTIN6 SEPTIN7 SEPTIN8 SEPTIN9 SIGLEC1 SIGLEC10 SIGLEC11 SIGLEC12 SIGLEC14 SIGLEC15 SIGLEC16 SIGLEC5 SIGLEC6 SIGLEC7 SIGLEC8 SIGLEC9 SMC1A SMC1B SMC2 SMC3 SMC4 SMC5 SMC6 SNX1 SNX10 SNX11 SNX12 SNX13 SNX14 SNX15 SNX16 SNX17 SNX18 SNX19 SNX2 SNX20 SNX21 SNX22 SNX24 SNX25 SNX27 SNX29 SNX3 SNX30 SNX31 SNX32 SNX4 SNX5 SNX6 SNX7 SNX8 SNX9 SPOCK1 SPOCK2 SPOCK3 SRGN SYNM SYT1 SYT10 SYT11 SYT12 SYT13 SYT14 SYT15 SYT16 SYT17 SYT2 SYT3 SYT4 SYT5 SYT6 SYT7 SYT8 SYT9 TGFBR3 VAMP1 VAMP2 VAMP3 VAMP4 VAMP5 VAMP7 VAMP8 VCAN

Column: 12864_2015_1709_MOESM10_ESM.xlsx-Structural-Unnamed_2
Genes (143): AQP1 AQP12A AQP12B AQP6 AQP7 CDH1 CDH2 CDH22 CDHR1 CDHR2 CDHR4 CELSR2 CELSR3 CHMP4A CHMP4B CLDN11 CLDN14 CLDN18 CLEC11A CLEC14A CLEC16A CLEC2B CLEC3A CLEC3B CLEC4A CLEC4D CLEC4E CLEC5A CLEC6A CLEC7A COL11A1 COL12A1 COL14A1 COL17A1 COL18A1 COL26A1 COL3A1 COL6A5 COL8A1 COL8A2 COL9A2 DNAH14 DNAH17 DNAH2 DNAH6 DNAH9 DOC2B DSC3 DSG1 DYNC1I1 DYNC1I2 DYNC1LI1 DYNC1LI2 DYNC2H1 DYNLL1 DYNLRB1 DYNLRB2 DYNLT1 DYNLT3 EPYC ESYT1 ESYT2 ESYT3 GPC3 HSPG2 IFFO1 INA KIF11 KIF15 KIF16B KIF20A KIF21A KIF22 KIF23 KIF24 KIF25 KIF2A KIF2C KIF5A KIF5B KIF6 KIFC1 LAMA1 LAMA2 LAMA3 LAMB2 LAMB3 LGALS2 LUM MAG MRC1 MYH14 MYH2 MYH9 MYO19 MYO3A MYO5A MYO9B NCAN NEFM PCDH11X PCDH19 PCDHA10 PCDHA11 PCDHA13 PCDHA5 PCDHA6 PCDHA7 PCDHGA12 PCDHGC3 REEP1 REEP2 REEP3 REEP4 REEP5 REEP6 SCAMP3 SDC1 SEPTIN3 SEPTIN4 SEPTIN5 SEPTIN7 SIGLEC15 SIGLEC16 SIGLECL1 SMC1A SMC1B SMC2 SMC3 SMC4 SMC5 SMC6 SNX18 SNX21 SNX29 SNX32 SYNM SYT16 SYT7 VAMP1 VAMP2 VAMP7 VCAN

Column: 12864_2015_1709_MOESM10_ESM.xlsx-Structural_development-Structural_genes_development_axon_guidance_morphology_etc
Genes (323): C1QA C1QB C1QC C1R C1S C2 C3 C3AR1 C4A C4B C5 C5AR1 C6 C7 C8A C8B C8G C9 CASP1 CASP10 CASP12 CASP2 CASP3 CASP4 CASP5 CASP6 CASP7 CASP8 CASP9 CCL11 CCL13 CCL14 CCL15 CCL16 CCL17 CCL18 CCL19 CCL2 CCL20 CCL21 CCL22 CCL23 CCL24 CCL25 CCL26 CCL27 CCL28 CCL3 CCL3L1 CCL3L3 CCL4 CCL4L1 CCL4L2 CCL5 CCL7 CCL8 CD151 CD37 CD46 CD53 CD59 CD63 CD81 CD82 CD9 CDK1 CDK10 CDK11A CDK11B CDK12 CDK13 CDK14 CDK15 CDK16 CDK17 CDK18 CDK19 CDK2 CDK20 CDK3 CDK4 CDK5 CDK6 CDK7 CDK8 CDK9 CDKL1 CDKL2 CDKL3 CDKL4 CDKL5 CFB CFD CFH CFHR1 CFHR2 CFHR3 CFHR4 CFHR5 CFI CFP COL26A1 CORO1A CORO1B CORO1C CORO2A CORO2B CORO6 CORO7 CR1 CR1L CR2 EFNA1 EFNA2 EFNA3 EFNA4 EFNA5 EFNB1 EFNB2 EFNB3 EGFLAM ELFN1 ELFN2 EMID1 EMILIN1 EMILIN2 EMILIN3 EPHA1 EPHA10 EPHA2 EPHA3 EPHA4 EPHA5 EPHA6 EPHA7 EPHA8 EPHB1 EPHB2 EPHB3 EPHB4 EPHB6 FANK1 FLRT1 FLRT2 FLRT3 FN1 FNDC1 FNDC3A FNDC3B FNDC4 FNDC5 FNDC7 FNDC8 FNDC9 FSCN1 FSCN2 FSCN3 FSD1 FSD1L FSD2 ITGA1 ITGA10 ITGA11 ITGA2 ITGA2B ITGA3 ITGA4 ITGA5 ITGA6 ITGA7 ITGA8 ITGA9 ITGAD ITGAE ITGAL ITGAM ITGAV ITGAX ITGB1 ITGB2 ITGB3 ITGB4 ITGB5 ITGB6 ITGB7 ITGB8 MEX3A MEX3B MEX3C MEX3D MMRN1 MMRN2 NCAM1 NCAM2 NFASC NRCAM NTN1 NTN3 NTN4 NTN5 NTNG1 NTNG2 OBSCN PRPH2 ROBO2 ROBO3 ROBO4 ROM1 SEMA3A SEMA3B SEMA3C SEMA3D SEMA3E SEMA3F SEMA3G SEMA4A SEMA4B SEMA4C SEMA4D SEMA4F SEMA4G SEMA5A SEMA5B SEMA6A SEMA6B SEMA6C SEMA6D SEMA7A SHISA2 SHISA3 SHISA4 SHISA5 SHISA6 SHISA7 SHISA8 SHISA9 SMAD1 SMAD2 SMAD3 SMAD4 SMAD5 SMAD6 SMAD7 SMAD9 TCTN1 TCTN2 TCTN3 TPM1 TPM2 TPM3 TPM4 TRAPPC1 TRAPPC10 TRAPPC11 TRAPPC12 TRAPPC2 TRAPPC3 TRAPPC4 TRAPPC5 TRAPPC6A TRAPPC6B TRAPPC8 TRAPPC9 TSPAN1 TSPAN10 TSPAN11 TSPAN12 TSPAN13 TSPAN14 TSPAN15 TSPAN16 TSPAN17 TSPAN18 TSPAN19 TSPAN2 TSPAN3 TSPAN31 TSPAN32 TSPAN33 TSPAN4 TSPAN5 TSPAN6 TSPAN7 TSPAN8 TSPAN9 TTLL1 TTLL10 TTLL11 TTLL12 TTLL13 TTLL2 TTLL3 TTLL4 TTLL5 TTLL6 TTLL7 TTLL8 TTLL9 TUBA1A TUBA1B TUBA1C TUBA3C TUBA3D TUBA3E TUBA4A TUBA4B TUBA8 TUBAL3 TUBB TUBB1 TUBB2A TUBB2B TUBB3 TUBB4A TUBB4B TUBB6 TUBB8 TUBD1 TUBE1 TUBG1 TUBG2 UPK1A UPK1B

Column: 12864_2015_1709_MOESM10_ESM.xlsx-Structural_development-Unnamed_2
Genes (124): C1QC C5AR1 CASP1 CASP12 CASP2 CCL11 CCL13 CCL14 CCL15 CCL16 CCL17 CCL18 CCL19 CCL20 CCL21 CCL22 CCL23 CCL24 CCL25 CCL26 CCL27 CCL3 CCL8 CD53 CD63 CD81 CD9 CDK11B CDK12 CDK13 CDK14 CDK16 CDK17 CDK18 CDK20 CDK9 CDKL5 CFHR4 CFHR5 CFP COL26A1 EFNA2 EFNA3 EFNA4 EFNA5 EFNB2 EFNB3 ELFN1 EMILIN3 EPHA2 EPHA4 EPHA8 EPHB1 EPHB3 EPHB4 FNDC1 FNDC3A FNDC9 FSCN1 FSD2 ITGA2 ITGA2B ITGA3 ITGA4 ITGA5 ITGAL ITGAX ITGB3 MEX3A MEX3B MEX3C MEX3D MMRN1 NTN3 NTNG1 ROBO3 SEMA3A SEMA3B SEMA3C SEMA3E SEMA4A SEMA4B SEMA4C SEMA4F SEMA5B SEMA6A SEMA6B SHISA8 SMAD1 SMAD2 SMAD3 SMAD4 SMAD5 TCTN2 TCTN3 TPM2 TRAPPC10 TRAPPC11 TRAPPC12 TRAPPC2 TRAPPC8 TSPAN12 TSPAN13 TSPAN14 TSPAN15 TSPAN16 TSPAN3 TSPAN4 TSPAN5 TSPAN6 TSPAN8 TTLL1 TTLL11 TTLL2 TTLL5 TTLL9 TUBA1C TUBA4A TUBA4B TUBA8 TUBB3 TUBB4B TUBG1 UPK1B

Column: 12864_2015_1709_MOESM10_ESM.xlsx-Transcription_Factors-Transcription_Factors_partial_listing_not_included_elsewhere
Genes (124): BRF1 BTRC CCNF CCNH CDK7 ECT2L ERCC2 ERCC3 FBH1 FBXL12 FBXL13 FBXL14 FBXL15 FBXL16 FBXL17 FBXL18 FBXL19 FBXL2 FBXL20 FBXL22 FBXL3 FBXL4 FBXL5 FBXL6 FBXL7 FBXL8 FBXO10 FBXO11 FBXO15 FBXO16 FBXO17 FBXO2 FBXO21 FBXO22 FBXO24 FBXO25 FBXO27 FBXO28 FBXO3 FBXO30 FBXO31 FBXO32 FBXO33 FBXO34 FBXO36 FBXO38 FBXO39 FBXO4 FBXO40 FBXO41 FBXO42 FBXO43 FBXO44 FBXO45 FBXO46 FBXO47 FBXO48 FBXO5 FBXO6 FBXO7 FBXO8 FBXO9 FBXW10 FBXW10B FBXW11 FBXW12 FBXW2 FBXW4 FBXW5 FBXW7 FBXW8 FBXW9 GTF2A1 GTF2A2 GTF2B GTF2E1 GTF2E2 GTF2F1 GTF2F2 GTF2H1 GTF2H2 GTF2H3 GTF2H4 GTF2H5 GTF2I GTF3A GTF3C1 GTF3C2 GTF3C3 GTF3C4 GTF3C5 GTF3C6 KDM2A KDM2B KLF1 KLF10 KLF11 KLF12 KLF13 KLF14 KLF15 KLF16 KLF17 KLF2 KLF3 KLF4 KLF5 KLF6 KLF7 KLF8 KLF9 MNAT1 SKP2 SP1 SP2 SP3 SP4 SP5 SP6 SP7 SP8 SP9 TBP TCEA1

Column: 12864_2015_1709_MOESM10_ESM.xlsx-Transcription_Factors-Unnamed_2
Genes (23): ECT2L ERCC2 FBXL15 FBXL16 FBXL17 FBXL3 FBXO17 FBXO2 FBXO46 FBXW10B FBXW11 FBXW12 FBXW4 FBXW8 GTF2I GTF3C6 KDM2A KDM2B KLF10 KLF11 KLF17 KLF5 KLF9

Column: 12864_2015_1709_MOESM10_ESM.xlsx-Transferases-Transferases
Genes (293): A3GALT2 ABO AGPAT1 AGPAT2 AGPAT3 AGPAT4 AGPAT5 ALG1 ALG11 ALG12 ALG1L2 ALG2 ALG3 ALG5 ALG9 ASH1L B3GALNT1 B3GALNT2 B3GALT1 B3GALT2 B3GALT4 B3GALT5 B3GALT6 B3GAT1 B3GAT2 B3GAT3 B3GLCT B3GNT2 B3GNT3 B3GNT4 B3GNT5 B3GNT6 B3GNT7 B3GNT8 B3GNT9 B4GALNT1 B4GALNT2 B4GALNT3 B4GALNT4 B4GALT1 B4GALT2 B4GALT3 B4GALT4 B4GALT5 B4GALT6 B4GALT7 C1GALT1 CARM1 CHPF CHPF2 CHST1 CHST10 CHST11 CHST12 CHST13 CHST14 CHST15 CHST2 CHST3 CHST4 CHST5 CHST6 CHST7 CHST8 CHST9 CHSY1 CHSY3 CLOCK CREBBP CSGALNACT1 CSGALNACT2 DOT1L DPM1 EHMT1 EHMT2 ELP1 ELP2 ELP3 ELP4 ELP5 ELP6 EP300 EXT1 EXT2 EXTL1 EXTL2 EXTL3 EZH1 EZH2 FNTA FUT1 FUT2 FUT3 FUT4 FUT5 FUT6 FUT7 FUT8 FUT9 GAL3ST1 GAL3ST2 GAL3ST3 GAL3ST4 GALNT1 GALNT10 GALNT11 GALNT12 GALNT13 GALNT14 GALNT15 GALNT16 GALNT17 GALNT18 GALNT2 GALNT3 GALNT4 GALNT5 GALNT6 GALNT7 GALNT8 GALNT9 GALNTL5 GALNTL6 GBGT1 GGT1 GGT5 GGT6 GGT7 GGTLC1 GGTLC2 GGTLC3 GLT1D1 GLT6D1 GLT8D1 GLT8D2 GPAT4 GSTA1 GSTA2 GSTA3 GSTA4 GSTA5 GSTK1 GSTM1 GSTM2 GSTM3 GSTM4 GSTM5 GSTO1 GSTO2 GSTP1 GSTT1 GSTT2 GSTT2B GSTZ1 GTF3C4 GXYLT1 GXYLT2 GYG1 GYG2 GYS1 GYS2 HAS1 HAS2 HAS3 HAT1 HPGDS HS2ST1 HS3ST1 HS3ST2 HS3ST3A1 HS3ST3B1 HS3ST4 HS3ST5 HS3ST6 HS6ST1 HS6ST2 HS6ST3 KAT2A KAT2B KAT5 KAT6A KAT6B KAT7 KAT8 KMT2A KMT2B KMT2C KMT2D KMT2E KMT5A KMT5B KMT5C LARGE1 LARGE2 LFNG LOC102724197 MFNG MGST1 MGST2 MGST3 NAA10 NAA11 NAA15 NAA16 NAA20 NAA25 NAA30 NAA35 NAA38 NAA40 NAA50 NAA60 NCOA1 NCOA2 NCOA3 NDST1 NDST2 NDST3 NDST4 NSD1 PIGA PIGB PIGM PIGV PIGZ POFUT1 POFUT2 POFUT3 POFUT4 POMT1 POMT2 PRDM2 PRMT1 PRMT2 PRMT3 PRMT5 PRMT6 PRMT7 PRMT8 PRMT9 PTAR1 QTGAL QTMAN RABGGTA RFNG SETD1A SETD1B SETD2 SETD7 SETDB1 SETDB2 SMYD1 SMYD2 SMYD3 ST3GAL1 ST3GAL2 ST3GAL3 ST3GAL4 ST3GAL5 ST3GAL6 ST6GALNAC1 ST6GALNAC2 ST6GALNAC3 ST6GALNAC4 ST6GALNAC5 ST6GALNAC6 ST8SIA1 ST8SIA2 ST8SIA3 ST8SIA4 ST8SIA5 ST8SIA6 SULT1A1 SULT1A2 SULT1A3 SULT1A4 SULT1B1 SULT1C2 SULT1C3 SULT1C4 SULT1E1 SULT2A1 SULT2B1 SULT4A1 SULT6B1 SUV39H1 SUV39H2 TAF1 TPST1 TPST2 UGCG UST XXYLT1

Column: 12864_2015_1709_MOESM10_ESM.xlsx-Transferases-Unnamed_2
Genes (74): A3GALT2 AGPAT2 ALG9 B3GALNT1 B3GNT3 B3GNT6 B3GNT8 B4GALNT2 B4GALT1 CHST14 CHST6 CREBBP ELP1 ELP2 ELP4 ELP5 GALNT15 GALNT16 GALNT18 GGT5 GGTLC2 GLT6D1 GXYLT1 GXYLT2 GYG1 GYS1 HAS1 HS3ST5 HS6ST1 KAT2A KAT2B KAT5 KAT6B KAT7 KAT8 KMT2A KMT2C KMT2E MGST1 NAA11 NAA15 NAA16 NAA25 NAA35 NAA38 NAA40 NAA60 NDST1 NSD1 POFUT2 PRMT1 PRMT2 PRMT6 PRMT9 SETDB2 ST3GAL1 ST3GAL2 ST3GAL5 ST3GAL6 ST6GALNAC1 ST6GALNAC3 ST6GALNAC4 ST6GALNAC5 ST6GALNAC6 ST8SIA2 ST8SIA3 ST8SIA4 ST8SIA5 ST8SIA6 SULT1A2 SULT1C2 SULT1E1 SUV39H1 XXYLT1

Column: 12864_2015_1709_MOESM10_ESM.xlsx-Ubiquitins-Ubiquitin_related_genes
Genes (126): AKTIP ASPSCR1 ATG7 BIRC6 CDC34 FAF1 FAF2 FBXO11 MOCS3 NAE1 NSFL1C PAN2 PPIL2 PRPF19 SAE1 STUB1 UBA1 UBA2 UBA3 UBA5 UBA6 UBA7 UBE2A UBE2B UBE2C UBE2D1 UBE2D2 UBE2D3 UBE2D4 UBE2E1 UBE2E2 UBE2E3 UBE2F UBE2G1 UBE2G2 UBE2H UBE2I UBE2J1 UBE2J2 UBE2K UBE2L3 UBE2L5 UBE2L6 UBE2M UBE2N UBE2NL UBE2Q1 UBE2Q2 UBE2R2 UBE2S UBE2T UBE2U UBE2V1 UBE2V2 UBE2W UBE2Z UBE4A UBE4B UBOX5 UBR1 UBR2 UBR3 UBR4 UBR5 UBR7 UBXN1 UBXN10 UBXN11 UBXN2A UBXN2B UBXN4 UBXN6 UBXN7 UBXN8 USP1 USP10 USP11 USP12 USP13 USP14 USP15 USP16 USP18 USP19 USP2 USP20 USP21 USP22 USP24 USP25 USP26 USP27X USP28 USP29 USP3 USP30 USP31 USP32 USP33 USP34 USP35 USP36 USP37 USP38 USP39 USP4 USP40 USP42 USP43 USP44 USP45 USP46 USP47 USP48 USP49 USP5 USP50 USP51 USP53 USP54 USP6 USP7 USP8 USP9X USP9Y WDSUB1

Column: 12864_2015_1709_MOESM10_ESM.xlsx-Ubiquitins-Unnamed_2
Genes (35): AKTIP ATG7 FAF2 NAE1 PAN2 PRPF19 UBA3 UBA5 UBA6 UBA7 UBE2D1 UBE2G1 UBE2K UBE2L5 UBE2Q1 UBE2V1 UBR2 UBR3 UBR4 UBR5 UBR7 UBXN10 UBXN11 UBXN2A UBXN6 UBXN7 UBXN8 USP12 USP21 USP22 USP31 USP4 USP54 USP7 WDSUB1

Column: 12864_2015_1709_MOESM10_ESM.xlsx-WD_Repeat_Domain-WD_Repeat_domain_containing_WDR
Genes (261): AAAS AAMP AHI1 AMBRA1 APAF1 ARPC1A ARPC1B ATG16L1 ATG16L2 BCAS3 BOP1 BRWD1 BRWD3 BTRC BUB3 CDC20 CDC20B CDC40 CFAP251 CFAP43 CFAP44 CFAP52 CFAP57 CHAF1B CIAO1 COP1 COPA COPB2 CORO1A CORO1B CORO1C CORO2A CORO2B CORO6 CORO7 CSTF1 DAW1 DCAF10 DCAF11 DCAF12 DCAF12L1 DCAF12L2 DCAF13 DCAF4 DCAF4L1 DCAF4L2 DCAF5 DCAF6 DCAF7 DCAF8 DCAF8L1 DCAF8L2 DDB2 DENND3 DMWD DMXL1 DMXL2 DNAAF10 DNAI1 DNAI2 DNAI3 DNAI4 DPH7 DTL DYNC1I1 DYNC1I2 DYNC2I1 DYNC2I2 EED EFCAB8 EIF3I EIPR1 ELP2 EML1 EML2 EML3 EML4 EML5 EML6 ERCC8 FBXW10 FBXW10B FBXW11 FBXW12 FBXW2 FBXW4 FBXW5 FBXW7 FBXW8 FBXW9 FZR1 GEMIN5 GNB1 GNB1L GNB2 GNB3 GNB4 GNB5 GRWD1 GTF3C2 HERC1 HIRA IFT122 IFT140 IFT172 IFT80 KATNB1 KIF21A KIF21B LLGL1 LLGL2 LRBA LRWD1 LYST MAPKBP1 MED16 MLST8 NBEA NBEAL1 NBEAL2 NEDD1 NLE1 NSMAF NUP37 NUP43 NWD1 PAAF1 PAFAH1B1 PAK1IP1 PEX7 PHIP PIK3R4 PLAA PLRG1 POC1A POC1B PPP2R2A PPP2R2B PPP2R2C PPP2R2D PPWD1 PREB PRPF19 PRPF4 PWP1 PWP2 RACK1 RAE1 RBBP4 RBBP5 RBBP7 RFWD3 RPTOR RRP9 SCAP SEC13 SEC31A SEC31B SEH1L SHKBP1 SKIC8 SMU1 SNRNP40 SPAG16 STRAP STRN STRN3 STRN4 STXBP5 STXBP5L TAF5 TAF5L TBC1D31 TBL1X TBL1XR1 TBL1Y TBL2 TBL3 TEP1 THOC3 THOC6 TLE1 TLE2 TLE3 TLE4 TLE6 TRAF7 TULP4 UTP15 UTP18 UTP4 WDFY1 WDFY2 WDFY3 WDFY4 WDHD1 WDR1 WDR11 WDR12 WDR13 WDR17 WDR18 WDR19 WDR20 WDR24 WDR25 WDR26 WDR27 WDR3 WDR31 WDR33 WDR35 WDR36 WDR37 WDR38 WDR4 WDR41 WDR43 WDR44 WDR45 WDR45B WDR46 WDR47 WDR48 WDR49 WDR5 WDR53 WDR54 WDR55 WDR59 WDR5B WDR6 WDR62 WDR64 WDR7 WDR70 WDR72 WDR73 WDR74 WDR75 WDR76 WDR77 WDR81 WDR82 WDR83 WDR86 WDR87 WDR88 WDR89 WDR90 WDR91 WDR93 WDR97 WDSUB1 WDTC1 WIPI1 WIPI2 WRAP53 WRAP73 WSB1 WSB2

Column: 12864_2015_1709_MOESM10_ESM.xlsx-WD_Repeat_Domain-Unnamed_2
Genes (65): CFAP44 CFAP57 CIAO1 DAW1 DCAF10 DCAF11 DCAF12L1 DCAF12L2 DCAF13 DCAF4L1 DCAF4L2 DCAF5 DCAF6 DCAF7 DCAF8 DCAF8L1 DCAF8L2 DYNC1I1 DYNC1I2 EIF3I ELP2 EML1 EML4 ERCC8 FBXW10B FBXW11 FBXW12 FBXW4 FBXW8 HIRA IFT122 IFT140 IFT80 KIF21A LRBA MED16 PAAF1 POC1A POC1B PPP2R2B PRPF19 PWP2 RRP9 SEC31A SEC31B SNRNP40 TAF5 TBC1D31 THOC6 TRAF7 UTP18 WDFY4 WDR11 WDR24 WDR25 WDR36 WDR45 WDR45B WDR46 WDR82 WDR88 WDR89 WDSUB1 WRAP53 WRAP73

Column: 12864_2015_1709_MOESM10_ESM.xlsx-Zinc_Finger-Zinc_Finger_proteins
Genes (1036): AIRE AMFR ANKFY1 ANKMY1 ANKMY2 AR ARK2C ASH1L ASH2L BAZ1A BAZ1B BAZ2A BAZ2B BCL6 BCL6B BFAR BIRC2 BIRC3 BIRC7 BMI1 BPTF BRAP BRCA1 CBFA2T2 CBFA2T3 CBL CBLB CBLC CBLL1 CGRRF1 CHD3 CHD4 CHD5 CHFR CNBP COP1 CXXC1 DBF4 DBF4B DDX59 DEAF1 DIDO1 DNLZ DPF1 DPF2 DPF3 DTX2 DTX3 DTX3L DTX4 DZIP3 EEA1 EGLN1 ESR1 ESR2 ESRRA ESRRB ESRRG FANCL FGD1 FGD2 FGD3 FGD4 FGD5 FGD6 FLYWCH1 FYCO1 G2E3 GATA1 GATA2 GATA3 GATA4 GATA5 GATA6 GATAD1 GATAD2A GATAD2B GZF1 HELZ HGS HIC1 HIC2 HLTF HNF4A HNF4G IGHMBP2 IKBKG ING1 ING2 ING3 ING4 ING5 INO80B INTS12 JADE1 JADE2 JADE3 KAT5 KAT6A KAT6B KAT7 KAT8 KCMF1 KDM5A KDM5B KDM5C KDM5D KDM7A KMT2A KMT2C KMT2D KMT2E KRABD5 L3MBTL1 LIN28A LNX1 LNX2 LONRF1 LONRF2 LONRF3 LTN1 LYAR MBNL1 MBNL2 MBNL3 MEX3A MEX3B MEX3C MEX3D MGRN1 MIB1 MIB2 MID1 MID2 MKRN1 MKRN2 MKRN3 MLLT10 MLLT6 MNAT1 MSL2 MSS51 MTA1 MTA2 MTA3 MTF2 MTMR3 MTMR4 MUL1 MYNN MYT1 MYT1L MZF1 NEURL1 NR0B1 NR0B2 NR1D1 NR1D2 NR1H2 NR1H3 NR1H4 NR1I2 NR1I3 NR2C1 NR2C2 NR2E1 NR2E3 NR2F1 NR2F2 NR2F6 NR3C1 NR3C2 NR4A1 NR4A2 NR4A3 NR5A1 NR5A2 NR6A1 NSD1 NSD2 NSMCE2 OBI1 PARP12 PATZ1 PCGF1 PCGF2 PCGF3 PCGF5 PCGF6 PDCD2 PDZRN3 PDZRN4 PEG3 PEX10 PEX2 PGR PHF1 PHF10 PHF11 PHF12 PHF13 PHF14 PHF19 PHF2 PHF20 PHF20L1 PHF21A PHF21B PHF23 PHF3 PHF5A PHF6 PHF7 PHF8 PHRF1 PIAS1 PIAS2 PIAS3 PIAS4 PIKFYVE PJA1 PJA2 PLEKHF1 PLEKHF2 PML PPARA PPARD PPARG PRDM7 PRDM9 PRR3 PYGO1 PYGO2 RAD18 RAG1 RAPSN RARA RARB RARG RBAK RBCK1 RBM10 RBM22 RBM26 RBM27 RBM4 RBM4B RBSN RBX1 RC3H1 RC3H2 RCHY1 RERE RFFL RFPL1 RFPL2 RFPL4A RFPL4B RFWD3 RING1 RLIM RNF10 RNF103 RNF11 RNF111 RNF112 RNF113A RNF113B RNF114 RNF115 RNF121 RNF122 RNF123 RNF125 RNF126 RNF128 RNF13 RNF130 RNF133 RNF135 RNF138 RNF139 RNF14 RNF141 RNF144A RNF144B RNF145 RNF146 RNF148 RNF149 RNF150 RNF151 RNF152 RNF157 RNF166 RNF167 RNF168 RNF169 RNF17 RNF170 RNF175 RNF180 RNF181 RNF182 RNF183 RNF185 RNF186 RNF187 RNF19A RNF19B RNF2 RNF20 RNF207 RNF208 RNF212 RNF212B RNF213 RNF214 RNF215 RNF216 RNF217 RNF220 RNF222 RNF223 RNF224 RNF24 RNF25 RNF26 RNF31 RNF32 RNF34 RNF38 RNF39 RNF4 RNF40 RNF41 RNF43 RNF44 RNF5 RNF6 RNF7 RNF8 RNFT1 RNFT2 RORA RORB RORC RSF1 RSPRY1 RTL3 RTL4 RUFY1 RUFY2 RUFY3 RUFY4 RUNX1T1 RXRA RXRB RXRG SCAF11 SCAND3 SF1 SH3RF1 SH3RF2 SH3RF3 SHPRH SMYD1 SMYD2 SMYD3 SMYD4 SMYD5 SP100 SP140 SP140L SRSF7 ST18 SYVN1 TAF3 TCF19 THAP1 THAP10 THAP11 THAP12 THAP2 THAP3 THAP4 THAP5 THAP6 THAP7 THAP8 THAP9 THRA THRB TOPORS TRAF2 TRAF4 TRAF5 TRAF6 TRAF7 TRAIP TRIM10 TRIM11 TRIM13 TRIM15 TRIM17 TRIM2 TRIM21 TRIM22 TRIM23 TRIM24 TRIM25 TRIM26 TRIM27 TRIM28 TRIM3 TRIM31 TRIM32 TRIM33 TRIM34 TRIM35 TRIM36 TRIM37 TRIM38 TRIM39 TRIM4 TRIM40 TRIM41 TRIM42 TRIM43 TRIM43B TRIM44 TRIM45 TRIM46 TRIM47 TRIM48 TRIM49 TRIM49B TRIM49C TRIM49D1 TRIM5 TRIM50 TRIM51 TRIM52 TRIM54 TRIM55 TRIM56 TRIM58 TRIM59 TRIM6 TRIM60 TRIM61 TRIM62 TRIM63 TRIM64 TRIM64B TRIM64C TRIM65 TRIM66 TRIM67 TRIM68 TRIM69 TRIM7 TRIM71 TRIM72 TRIM73 TRIM74 TRIM75 TRIM77 TRIM8 TRIM9 TRIML1 TRPS1 TTC3 TUT4 TUT7 UBOX5 UHRF1 UHRF2 UNK UNKL USP19 VDR VPS11 WDFY1 WDFY2 WDFY3 ZBED1 ZBED2 ZBED3 ZBED4 ZBED5 ZBED6 ZBED8 ZBTB1 ZBTB10 ZBTB11 ZBTB12 ZBTB14 ZBTB16 ZBTB17 ZBTB18 ZBTB2 ZBTB20 ZBTB21 ZBTB22 ZBTB24 ZBTB25 ZBTB26 ZBTB3 ZBTB32 ZBTB33 ZBTB34 ZBTB35 ZBTB37 ZBTB38 ZBTB39 ZBTB4 ZBTB40 ZBTB41 ZBTB42 ZBTB43 ZBTB44 ZBTB45 ZBTB46 ZBTB47 ZBTB48 ZBTB49 ZBTB5 ZBTB6 ZBTB7A ZBTB7B ZBTB7C ZBTB8A ZBTB8B ZBTB9 ZC2HC1A ZC2HC1B ZC2HC1C ZC3H10 ZC3H11A ZC3H11B ZC3H12A ZC3H12B ZC3H12C ZC3H12D ZC3H13 ZC3H14 ZC3H15 ZC3H18 ZC3H3 ZC3H4 ZC3H6 ZC3H7A ZC3H7B ZC3H8 ZC3HAV1 ZC3HC1 ZC4H2 ZCCHC10 ZCCHC12 ZCCHC13 ZCCHC14 ZCCHC17 ZCCHC18 ZCCHC2 ZCCHC24 ZCCHC3 ZCCHC4 ZCCHC7 ZCCHC8 ZCCHC9 ZCRB1 ZDBF2 ZDHHC1 ZDHHC11 ZDHHC11B ZDHHC12 ZDHHC13 ZDHHC14 ZDHHC15 ZDHHC16 ZDHHC17 ZDHHC18 ZDHHC19 ZDHHC2 ZDHHC20 ZDHHC21 ZDHHC22 ZDHHC23 ZDHHC24 ZDHHC3 ZDHHC4 ZDHHC5 ZDHHC6 ZDHHC7 ZDHHC8 ZDHHC9 ZFAND1 ZFAND2A ZFAND2B ZFAND3 ZFAND4 ZFAND5 ZFAND6 ZFC3H1 ZFP1 ZFP14 ZFP28 ZFP30 ZFP36 ZFP36L1 ZFP36L2 ZFP37 ZFP57 ZFP69 ZFP69B ZFP82 ZFP90 ZFP92 ZFPM1 ZFPM2 ZFYVE1 ZFYVE16 ZFYVE19 ZFYVE21 ZFYVE26 ZFYVE27 ZFYVE28 ZFYVE9 ZGLP1 ZGPAT ZIK1 ZIM3 ZKSCAN1 ZKSCAN2 ZKSCAN3 ZKSCAN4 ZKSCAN5 ZKSCAN7 ZKSCAN8 ZMAT1 ZMAT2 ZMAT3 ZMAT4 ZMAT5 ZMIZ1 ZMIZ2 ZMYM1 ZMYM2 ZMYM3 ZMYM4 ZMYM5 ZMYM6 ZMYND10 ZMYND11 ZMYND12 ZMYND15 ZMYND19 ZMYND8 ZNF10 ZNF100 ZNF101 ZNF114 ZNF12 ZNF124 ZNF132 ZNF133 ZNF135 ZNF136 ZNF138 ZNF14 ZNF140 ZNF141 ZNF154 ZNF155 ZNF157 ZNF160 ZNF165 ZNF169 ZNF17 ZNF174 ZNF175 ZNF177 ZNF18 ZNF180 ZNF181 ZNF182 ZNF184 ZNF189 ZNF19 ZNF195 ZNF197 ZNF2 ZNF20 ZNF202 ZNF205 ZNF208 ZNF211 ZNF212 ZNF213 ZNF214 ZNF215 ZNF221 ZNF222 ZNF223 ZNF224 ZNF225 ZNF226 ZNF227 ZNF229 ZNF230 ZNF232 ZNF233 ZNF234 ZNF235 ZNF24 ZNF248 ZNF25 ZNF250 ZNF251 ZNF253 ZNF254 ZNF256 ZNF257 ZNF26 ZNF263 ZNF264 ZNF267 ZNF268 ZNF273 ZNF274 ZNF275 ZNF28 ZNF282 ZNF283 ZNF284 ZNF285 ZNF286A ZNF287 ZNF3 ZNF30 ZNF300 ZNF302 ZNF304 ZNF311 ZNF317 ZNF320 ZNF324 ZNF324B ZNF331 ZNF333 ZNF334 ZNF337 ZNF33A ZNF33B ZNF34 ZNF343 ZNF347 ZNF350 ZNF354A ZNF354B ZNF354C ZNF37A ZNF382 ZNF383 ZNF394 ZNF396 ZNF397 ZNF398 ZNF404 ZNF41 ZNF415 ZNF416 ZNF417 ZNF418 ZNF419 ZNF420 ZNF425 ZNF426 ZNF429 ZNF43 ZNF430 ZNF431 ZNF432 ZNF433 ZNF436 ZNF439 ZNF44 ZNF440 ZNF441 ZNF442 ZNF443 ZNF444 ZNF445 ZNF446 ZNF449 ZNF45 ZNF454 ZNF460 ZNF461 ZNF468 ZNF470 ZNF471 ZNF473 ZNF479 ZNF480 ZNF483 ZNF484 ZNF485 ZNF486 ZNF490 ZNF493 ZNF496 ZNF500 ZNF506 ZNF510 ZNF514 ZNF517 ZNF519 ZNF525 ZNF527 ZNF528 ZNF529 ZNF530 ZNF534 ZNF540 ZNF543 ZNF544 ZNF546 ZNF547 ZNF548 ZNF549 ZNF551 ZNF552 ZNF554 ZNF555 ZNF556 ZNF557 ZNF558 ZNF559 ZNF560 ZNF561 ZNF562 ZNF563 ZNF564 ZNF565 ZNF566 ZNF567 ZNF568 ZNF569 ZNF57 ZNF570 ZNF571 ZNF573 ZNF577 ZNF578 ZNF582 ZNF583 ZNF584 ZNF585A ZNF585B ZNF586 ZNF587 ZNF587B ZNF589 ZNF595 ZNF596 ZNF597 ZNF599 ZNF605 ZNF606 ZNF607 ZNF610 ZNF611 ZNF613 ZNF614 ZNF615 ZNF616 ZNF619 ZNF620 ZNF621 ZNF624 ZNF625 ZNF626 ZNF627 ZNF630 ZNF641 ZNF649 ZNF655 ZNF658 ZNF662 ZNF665 ZNF667 ZNF669 ZNF670 ZNF671 ZNF674 ZNF675 ZNF677 ZNF678 ZNF679 ZNF680 ZNF681 ZNF682 ZNF684 ZNF688 ZNF689 ZNF69 ZNF695 ZNF699 ZNF7 ZNF700 ZNF701 ZNF705A ZNF705B ZNF705D ZNF705G ZNF707 ZNF708 ZNF709 ZNF713 ZNF716 ZNF717 ZNF721 ZNF726 ZNF727 ZNF728 ZNF729 ZNF730 ZNF732 ZNF735 ZNF736 ZNF737 ZNF74 ZNF746 ZNF747 ZNF749 ZNF75A ZNF75D ZNF763 ZNF764 ZNF765 ZNF766 ZNF77 ZNF772 ZNF773 ZNF776 ZNF777 ZNF778 ZNF780A ZNF780B ZNF782 ZNF783 ZNF785 ZNF786 ZNF789 ZNF790 ZNF791 ZNF792 ZNF793 ZNF799 ZNF8 ZNF805 ZNF808 ZNF81 ZNF813 ZNF814 ZNF816 ZNF823 ZNF829 ZNF836 ZNF84 ZNF841 ZNF844 ZNF845 ZNF846 ZNF85 ZNF850 ZNF852 ZNF860 ZNF862 ZNF875 ZNF878 ZNF879 ZNF880 ZNF888 ZNF891 ZNF90 ZNF91 ZNF92 ZNF93 ZNF98 ZNF99 ZNHIT1 ZNHIT2 ZNHIT3 ZNHIT6 ZNRF1 ZNRF2 ZNRF3 ZNRF4 ZRANB1 ZRANB2 ZRANB3 ZRSR2 ZSCAN1 ZSCAN10 ZSCAN12 ZSCAN16 ZSCAN18 ZSCAN2 ZSCAN20 ZSCAN21 ZSCAN22 ZSCAN23 ZSCAN25 ZSCAN26 ZSCAN29 ZSCAN30 ZSCAN31 ZSCAN32 ZSCAN4 ZSCAN5A ZSCAN5B ZSCAN5C ZSCAN9 ZSWIM1 ZSWIM2 ZSWIM3 ZSWIM4 ZSWIM5 ZSWIM6 ZSWIM7 ZSWIM8 ZZEF1 ZZZ3

Column: 12864_2015_1709_MOESM10_ESM.xlsx-Zinc_Finger-Unnamed_2
Genes (256): AIRE ASH2L BCL6 BCL6B BIRC2 BIRC3 BPTF BRF1 BRF2 CBL DNLZ DPF2 EGLN1 ESR1 ESRRA FANCL FGD1 G2E3 GZF1 ING2 INTS12 JADE1 JADE2 JADE3 KAT5 KAT6B KAT7 KAT8 KDM5B KDM7A KMT2A KMT2C KMT2E L3MBTL1 LIN28A LNX1 LNX2 LONRF3 MARCHF10 MARCHF5 MARCHF7 MBNL1 MEX3A MEX3B MEX3C MEX3D MIB2 MSS51 MTA2 MUL1 MYT1 MZF1 NEURL1 NR1D1 NR2C2 NR2F6 NR3C2 NR4A2 NR5A1 NR5A2 NR6A1 NSD1 NSMCE2 OBI1 PARP12 PATZ1 PCGF5 PCGF6 PEX2 PHF20 PHF21B PHRF1 PIAS1 PIKFYVE PJA2 PPARA PRDM9 RBCK1 RBM26 RBM4B RC3H2 RCHY1 RERE RFPL4A RLIM RNF103 RNF112 RNF113B RNF114 RNF115 RNF144A RNF144B RNF17 RNF170 RNF19A RNF19B RNF207 RNF212B RNF220 RNFT2 RSF1 SF1 SH3RF1 SH3RF2 SH3RF3 SMYD5 SRSF7 ST18 THAP1 TOPORS TRAF7 TRIM10 TRIM13 TRIM15 TRIM17 TRIM21 TRIM23 TRIM24 TRIM25 TRIM26 TRIM3 TRIM32 TRIM37 TRIM38 TRIM39 TRIM49 TRIM50 TRIM51 TRIM54 TRIM55 TRIM59 TRIM63 TRIM64 TRIM66 TRIM68 TRIM69 TRIM73 TRIM74 TRIM75 TRIM77 TRIM8 UNKL ZBED1 ZBED8 ZBTB12 ZBTB14 ZBTB16 ZBTB18 ZBTB20 ZBTB21 ZBTB22 ZBTB24 ZBTB26 ZBTB43 ZBTB44 ZBTB45 ZBTB47 ZBTB48 ZBTB49 ZBTB6 ZBTB7A ZBTB7B ZBTB7C ZBTB8A ZC3H10 ZC3H11A ZC3H11B ZC3H12B ZC3H12D ZC3H13 ZC3H3 ZC3H4 ZC3H6 ZC3H8 ZCCHC2 ZCCHC24 ZCCHC3 ZDHHC1 ZDHHC22 ZFAND3 ZFAND4 ZFAND6 ZFP57 ZFP69 ZFP69B ZFP82 ZFYVE1 ZFYVE26 ZFYVE9 ZGPAT ZKSCAN2 ZKSCAN5 ZKSCAN8 ZMIZ1 ZMYM2 ZMYM3 ZMYM4 ZMYM5 ZMYM6 ZMYND8 ZNF12 ZNF133 ZNF141 ZNF182 ZNF197 ZNF205 ZNF234 ZNF24 ZNF250 ZNF253 ZNF285 ZNF286A ZNF33B ZNF354A ZNF397 ZNF419 ZNF43 ZNF445 ZNF45 ZNF460 ZNF486 ZNF534 ZNF546 ZNF57 ZNF606 ZNF674 ZNF717 ZNF727 ZNF735 ZNF773 ZNF780B ZNF799 ZNF81 ZNF816 ZNF850 ZNF93 ZNF99 ZNHIT1 ZNHIT3 ZNHIT6 ZRANB2 ZRSR2 ZSCAN10 ZSCAN18 ZSCAN2 ZSCAN21 ZSCAN25 ZSCAN26 ZSCAN29 ZSCAN30 ZSCAN32 ZSCAN4 ZSCAN9 ZSWIM1 ZSWIM3 ZSWIM8
